Gene lists read by software from the paper's tables and supplementary files (Rummagene). Names were converted to human gene symbols, whatever the organism studied; row order is not kept.

Genes (14): KLF6, CD82, SDCBP, DENND2B, CDK2AP1, ST13, RECK, IL24, ST14, MMP11, CRYBG1, ST7, CADM1, ST18
Column: 41586_2024_7182_MOESM3_ESM.xlsx-Legend-Table

Paper: PMC11006615
